Gene lists read by software from the paper's tables and supplementary files (Rummagene). Names were converted to human gene symbols, whatever the organism studied; row order is not kept.

Genes (471): ABCB10 ABCB7 ABCC5 ABHD10 ACAA2 ACAD8 ACAD9 ACADM ACADVL ACAT1 ACO2 ACOT1 ACOT13 ACOT9 ACSF2 AFG3L2 AIFM1 AK3 AK4 AKR7A2 ALAS1 ALDH18A1 ALDH1B1 ALDH4A1 ALDH6A1 ALDH7A1 ALG5 AMMECR1 AQR ARHGAP5 ARHGEF16 ARID2 ARID4B ARL2 ARMC6 ATAD1 ATAD3A ATM ATP5F1A ATP5F1B ATP5F1C ATP5F1D ATP5IF1 ATP5ME ATP5MG ATP5MK ATP5PB ATP5PD ATP5PF ATP5PO ATPAF1 ATPAF2 BCKDHA BCKDK BCL9L BCS1L BRCA1 C1QBP C8orf82 CA9 CALCOCO2 CALU CARS2 CCDC51 CD44 CENPV CHPF2 CLPX COG7 COQ8A COQ9 COX15 COX4I1 COX5A COX5B COX6B1 COX6C COX7A2L COX7C CPS1 CPSF3 CPT2 CRAT CRYZ CS CUTA CYC1 CYCS CYP51A1 DAP3 DARS2 DBT DCK DDT DDX28 DDX52 DECR1 DENND10 DGUOK DHTKD1 DHX30 DLAT DLD DLST DMAC2L DNAJA3 DNAJC19 DPM1 DTL ECH1 ECHDC1 ECHS1 ECI1 ECI2 EDC3 EDIL3 ELAC2 ELOC EMC6 ERAL1 ERCC5 ESF1 ETFA ETFB ETHE1 EXOC1 EXOSC8 FAHD1 FAM162A FARS2 FASTKD2 FASTKD4 FASTKD5 FDX1 FECH FEN1 FH FIGNL1 FLAD1 FNDC3B GATB GATD3 GCDH GCSH GFM1 GFM2 GLS GLUD1 GOT2 GPX1 GRHPR GRPEL1 GRPEL2 GRSF1 GSTK1 GTPBP10 GTPBP2 GTPBP3 GUK1 HADH HADHA HADHB HAGH HARS2 HDHD3 HEATR5B HERC4 HGS HIBADH HIBCH HINT2 HMGCL HPDL HSD17B10 HSD17B8 HSDL2 HSPA9 HSPD1 HSPE1 IARS2 IBA57 IDH2 IDH3A IDH3B IDH3G IDI1 IGSF8 IL1RAP IMMT INTS12 IRF2BPL ISCU ITGA2 ITGAV IVD KGD4 KIDINS220 KNL1 KYAT3 L2HGDH LACTB LACTB2 LARS2 LETM1 LONP1 LRPPRC LRRC8D LYPLA1 LYRM7 MACROD1 MAIP1 MCAT MCCC2 MCU MCUR1 MDH2 ME2 MGME1 MICA MIPEP MIX23 MLYCD MMAB MPST MRM3 MRPL1 MRPL11 MRPL12 MRPL14 MRPL17 MRPL19 MRPL21 MRPL22 MRPL24 MRPL3 MRPL35 MRPL37 MRPL38 MRPL39 MRPL40 MRPL43 MRPL44 MRPL45 MRPL46 MRPL49 MRPL50 MRPL53 MRPL58 MRPS15 MRPS17 MRPS22 MRPS23 MRPS27 MRPS30 MRPS31 MRPS33 MRPS35 MRPS6 MRPS7 MRRF MSLN MSRB2 MTHFD1L MTHFD2 MTIF2 MTO1 MTPAP MVK NACC1 NADK2 NAXE NBR1 NCOA4 NDUFA10 NDUFA2 NDUFA6 NDUFA7 NDUFA9 NDUFAF1 NDUFAF2 NDUFAF3 NDUFAF4 NDUFAF5 NDUFAF7 NDUFB10 NDUFB11 NDUFB4 NDUFB5 NDUFB6 NDUFB9 NDUFS1 NDUFS2 NDUFS6 NDUFS8 NDUFV1 NDUFV2 NEK9 NFS1 NFU1 NHP2 NIP7 NIPSNAP1 NIPSNAP2 NLN NNT NOP9 NOSIP NSD2 NSF NSUN4 NTPCR NUDT9 NYNRIN OARD1 OAT OGDH OGT OSMR OXCT1 OXSM PAM16 PARS2 PATJ PCK2 PCLAF PDE12 PDHA1 PDHB PDHX PDK3 PDP1 PDPR PELO PFDN5 PIN1 PITRM1 PLAUR PLD3 PLS1 PLXND1 PMPCA PMPCB PNPLA8 PNPT1 PODXL2 POGLUT3 POLA2 POLDIP2 POLG POLRMT PPA2 PPIF PPOX PRDX3 PRDX5 PSMD13 PTCD1 PTGES2 PTPMT1 PTPRF PUS1 PYCR1 PYCR2 QRSL1 RBM10 RBPJ RDH13 RIDA RIPK2 RNMT RPL17 RPL31 RPP25 RRAGA RTF2 RTN4IP1 RUNX1 S100A7A SCD SCO1 SDCBP SDHA SDHAF2 SELENOO SELENOS SERPINB8 SETD1A SHMT1 SHMT2 SIRT1 SIRT5 SLC25A10 SLC25A11 SLC25A12 SLC25A13 SLC25A19 SLC25A22 SLC25A24 SLC25A4 SLC25A5 SLC25A6 SLC39A10 SLIRP SOD2 SORD SPATA20 SPG7 SQOR SQSTM1 SRP9 SSBP1 STOML2 SUCLA2 SUCLG1 SUCLG2 SUPV3L1 SURF1 TACO1 TARBP1 TARS2 TFAM TFB2M TFCP2 TGFBI THBS1 THEM4 THNSL1 TIMELESS TIMM44 TIMMDC1 TMEM223 TMEM65 TOP3A TRAP1 TRAPPC9 TRMT10C TRMT61B TRMU TRNT1 TRUB2 TSFM TST TTI2 TUFM TUT4 TXNRD1 TXNRD2 ULK3 UQCC1 UQCC2 UQCC4 UQCRB UQCRC1 UQCRC2 UQCRFS1 UQCRH UQCRQ USP11 USP48 USP9X VARS2 VLDLR VWA8 WARS2 XIAP XPNPEP3 YARS2 YME1L1 ZMYND8 ZNF451 ZNF579
Column: 41422_2024_1061_MOESM7_ESM.xlsx-Rep2_MITO_proteome-Gene_symbol

Genes (339): ABCB10 ABCB7 ABHD10 ACAA2 ACAD8 ACAD9 ACADM ACADVL ACAT1 ACO2 ACOT1 ACOT13 ACOT9 ACSF2 AFG3L2 AIFM1 AK3 AK4 AKR7A2 ALAS1 ALDH1B1 ALDH4A1 ALDH6A1 ALDH7A1 ALG5 AMMECR1 AQR ARID2 ARID4B ATAD3A ATP5F1A ATP5F1B ATP5F1C ATP5F1D ATP5IF1 ATP5ME ATP5MG ATP5MK ATP5PB ATP5PD ATP5PF ATP5PO ATPAF1 ATPAF2 BCKDHA BCS1L C1QBP C8orf82 CARS2 CCDC51 CLPX COQ8A COQ9 COX15 COX4I1 COX5A COX5B COX6B1 COX6C COX7A2L COX7C CPS1 CPT2 CRAT CRYZ CS CYC1 CYCS CYP51A1 DAP3 DARS2 DBT DCK DDX28 DECR1 DGUOK DHTKD1 DLAT DLD DMAC2L DNAJA3 DPM1 DTL ECH1 ECHDC1 ECHS1 ECI1 ECI2 ELOC EMC6 ERAL1 ESF1 ETFA ETFB ETHE1 EXOSC8 FAHD1 FAM162A FARS2 FASTKD2 FASTKD4 FASTKD5 FDX1 FECH FH GATB GATD3 GCDH GCSH GFM1 GLS GLUD1 GOT2 GPX1 GRPEL1 GRPEL2 GRSF1 GSTK1 GTPBP10 GTPBP2 GTPBP3 GUK1 HADH HADHA HADHB HARS2 HDHD3 HEATR5B HERC4 HIBADH HIBCH HINT2 HMGCL HPDL HSD17B10 HSPA9 HSPD1 HSPE1 IARS2 IBA57 IDH3A IDH3B IDH3G IL1RAP IMMT ISCU IVD KGD4 KYAT3 L2HGDH LACTB2 LARS2 LETM1 LONP1 LRPPRC LYRM7 MACROD1 MAIP1 MCAT MCCC2 MCU MCUR1 MDH2 ME2 MGME1 MICA MIPEP MIX23 MLYCD MMAB MPST MRM3 MRPL1 MRPL12 MRPL14 MRPL17 MRPL19 MRPL21 MRPL37 MRPL38 MRPL39 MRPL40 MRPL43 MRPL44 MRPL45 MRPL46 MRPL49 MRPL50 MRPL53 MRPL58 MRPS15 MRPS22 MRPS23 MRPS27 MRPS30 MRPS31 MRPS33 MRPS35 MRPS6 MRPS7 MRRF MSRB2 MTHFD1L MTHFD2 MTIF2 MTO1 MVK NADK2 NDUFA2 NDUFA7 NDUFA9 NDUFAF1 NDUFAF2 NDUFAF4 NDUFAF5 NDUFAF7 NDUFB10 NDUFB11 NDUFB4 NDUFB5 NDUFB6 NDUFB9 NDUFS1 NDUFS2 NDUFS6 NDUFS8 NDUFV1 NDUFV2 NFS1 NFU1 NIPSNAP1 NIPSNAP2 NLN NNT NSUN4 NUDT9 NYNRIN OAT OGDH OXCT1 OXSM PAM16 PATJ PCK2 PDHA1 PDHB PDHX PDK3 PDP1 PDPR PELO PFDN5 PITRM1 PLAUR PLXND1 PMPCA PMPCB PNPLA8 PNPT1 POGLUT3 POLA2 POLDIP2 POLG PPA2 PPIF PPOX PRDX3 PRDX5 PTCD1 PTGES2 PTPMT1 PYCR1 QRSL1 RBPJ RTF2 RTN4IP1 S100A7A SCD SCO1 SDHA SDHAF2 SELENOO SERPINB8 SETD1A SHMT1 SHMT2 SLC25A11 SLC25A12 SLC25A13 SLC25A22 SOD2 SORD SPG7 SQOR SQSTM1 SSBP1 STOML2 SUCLA2 SUCLG2 SUPV3L1 SURF1 TACO1 TARBP1 TARS2 TFAM TFB2M TGFBI THBS1 THEM4 TIMELESS TIMM44 TIMMDC1 TMEM223 TMEM65 TOP3A TRAP1 TRMT10C TRMU TRNT1 TRUB2 TST TTI2 TUFM TXNRD2 UQCC1 UQCC2 UQCRB UQCRC1 UQCRC2 UQCRFS1 UQCRH UQCRQ VARS2 VWA8 WARS2 XIAP XPNPEP3 YARS2 ZNF579
Column: 41422_2024_1061_MOESM7_ESM.xlsx-Final_MITO_proteome-Gene_symbol

Genes (639): ABCA2 ABCB7 ABCE1 ABR ACOT8 ACSF3 ADAM10 ADAM17 ADAM9 ADGRE5 ADM ADPGK AGRN AHNAK2 AK4 ALDH3A2 ALG5 ALPP ANKRD36B ANTXR1 AP1G1 AP2M1 APLP2 APMAP APP APRT ARF1 ARF4 ARFGAP1 ARHGEF18 ARL6IP5 ARPC5 ASPH ASS1 ATF6 ATL3 ATP13A1 ATP1B1 ATP1B3 ATP5F1A ATP5F1B ATP5F1C ATP5MF ATP5MG ATP5PB ATP6AP1 ATP6AP2 ATP6V1C1 ATP9A ATRN AVL9 B3GLCT BCAP29 BCAP31 BMP1 BOP1 BPNT2 BROX BTN3A2 C1QTNF6 C1RL C1S C3 C4A C4BPB C6orf89 CALR CALU CANX CAT CCDC134 CCDC47 CCN1 CCPG1 CD4 CD47 CD55 CD58 CD59 CDK5RAP1 CDKAL1 CDKN2AIP CELF1 CEMIP CERCAM CFB CGNL1 CHID1 CHMP1A CHORDC1 CHPF2 CKAP4 CLCC1 CLIC4 CLPP CLPTM1 CLPTM1L CLU CMSS1 CNDP2 CNPY2 COL12A1 COL15A1 COL4A2 COL5A1 COLGALT1 COPE COX15 CPD CPNE2 CPSF4 CRELD1 CRELD2 CRIM1 CRTAP CSNK2B CTBP1 CTSA CTSB CTSD CTSZ CUX1 CYP1A1 DBT DCP1A DCTN1 DCTPP1 DDOST DDR2 DKC1 DLAT DLD DLST DNAJA3 DNAJB11 DNAJB12 DNAJC1 DNAJC10 DNAJC25 DNAJC3 DNAJC9 DNASE2 DPCD DPM1 DPP9 DRG1 DTWD1 DYNC1LI2 DYNLRB1 ECEL1 ECM1 EDEM3 EEF1A1 EFEMP1 EGFL7 EHD4 EIF2AK3 EIF2B5 EIF2S3 EIF3D EIF3F EIF3I EIF4A1 EIF4A3 EMC1 EMC3 EMC6 EMC7 ENO3 EOGT ERAP1 ERGIC1 ERGIC3 ERLEC1 ERLIN1 ERLIN2 ERMP1 ERO1A ERP29 ERP44 ETF1 EXOC3 EXOC8 EXT2 EXTL3 FAM20B FAM234A FAM3C FBLN1 FBN1 FDFT1 FIP1L1 FKBP10 FKBP9 FN1 FOLR1 FSTL3 GALNT2 GALNT6 GALNT7 GANAB GAPDH GARNL3 GBA1 GGCX GGH GLB1 GLG1 GLT8D1 GLYR1 GMPPB GNB1L GNS GOLGA3 GOLGA4 GOLGA5 GOLM1 GOLM2 GPAA1 GPN1 GPRC5A GPX8 GRAMD1B GRN GSTK1 GXYLT1 GYS1 H2AZ2 H2BC14 H2BC21 HACD3 HAX1 HEATR5A HERC2 HERPUD1 HEXA HEXB HLA-A HLA-C HS2ST1 HSD17B12 HSDL1 HSP90B1 HSPA13 HSPA5 HSPB1 HTT HUS1 HYOU1 IBA57 ICAM1 ICAM5 IDH3B IGF2BP1 IGF2R IGSF8 IKBIP IL1RAP IMMT IMP3 INCENP INTS12 INTS5 ITGA1 ITGA2 ITGA3 ITGA5 ITGAV ITGB1 ITGB8 ITPRIP JAGN1 JPT1 KDM5C KIAA0319L KIAA2013 KRT18 LAMA3 LAMA5 LAMB1 LAMB2 LAMB3 LAMC1 LGALS3BP LGMN LIFR LMAN1 LMAN2 LMF2 LNPEP LOXL2 LPCAT3 LPL LRP1 LRPAP1 LRRC8A LRRC8D LRRC8E LTBP3 LY6K MAGT1 MAN2A1 MANBA MANF MAP2K4 MAP2K7 MAPKAPK3 MCM3AP MCM4 MED16 MED24 MELTF MESD MGA MGST1 MIA2 MIA3 MICOS13 MICU1 MINPP1 MLEC MMP12 MOGS MRPL13 MRPL14 MRPL16 MRPL21 MRPL50 MRPS2 MRPS25 MRPS28 MRPS34 MSLN MST1R MTHFD2 MTIF2 MTO1 MVP MYDGF N4BP1 NACA NCDN NCEH1 NCLN NCSTN NDC1 NDC80 NDRG3 NDUFA13 NDUFA2 NDUFA9 NDUFB9 NDUFS3 NDUFV2 NENF NGLY1 NOC4L NOMO1 NOMO2 NOP53 NOTCH2 NPC1 NPTX1 NSDHL NTN4 NUB1 NUCB1 NUCB2 NUDT2 NUP133 NUP210 NUSAP1 NXF1 NXPH4 ORC1 OS9 OSMR OXA1L P3H1 P3H2 P3H4 P4HA1 P4HA2 P4HB P4HTM PACS1 PAFAH1B2 PAM PAPOLA PARVA PATL1 PBRM1 PBXIP1 PCCB PCNA PCNP PCYOX1 PDCD6 PDHB PDHX PDIA3 PDIA4 PDIA5 PDIA6 PDP1 PEX5 PGAM5 PHB1 PHB2 PHF2 PHF23 PHLDA2 PIGG PIGS PIGT PIGU PIK3R4 PLAUR PLBD2 PLCD3 PLG PLOD1 PLOD2 PLOD3 PMVK PNN POFUT1 POFUT2 POGLUT1 POGLUT2 POGLUT3 POMGNT2 PON2 PPIB PPM1F PPP1R10 PPP2R5A PPP6R1 PPT1 PRCP PRDX4 PRIM1 PRKAG1 PRKCSH PROS1 PRPF31 PRRG1 PRSS21 PRTFDC1 PRUNE1 PSAP PSMC1 PSMC3 PSMC5 PSMD12 PSMD13 PSMD14 PSMD3 PSMD6 PSMG3 PTCD3 PTGS2 PURA PVR PXDN QPCTL QSOX2 RAB1B RABL3 RAD21 RAE1 RALY RAP1GAP2 RBM12B RBM39 RCN1 RCN2 RCN3 RFC2 RHEB RING1 RIPK2 RIPOR1 RNF114 RPA1 RPF1 RPL10A RPL13A RPL23A RPL24 RPL26 RPL30 RPL35A RPN1 RPN2 RPS14 RPS19BP1 RPS2 RPS24 RPS5 RPS6KA1 RPS6KA4 RPS7 RPS8 RPUSD4 RTCB RTN4 RTN4RL2 RTRAF RUSF1 SAMD9 SARAF SCAF4 SCARB1 SCD SDF2 SDF2L1 SDF4 SDHB SEC63 SELENOF SENP1 SEPHS1 SERPINH1 SETD1A SETDB2 SF3A3 SH3PXD2A SIL1 SLC12A2 SLC25A11 SLC25A12 SLC25A13 SLC25A22 SLC25A4 SLC38A10 SLC39A14 SLC39A7 SLPI SMAD4 SMC3 SMOC1 SNRPD3 SNX1 SNX2 SP100 SPCS3 SRFBP1 SRGAP1 SRP14 SRPRA SRPRB SSR1 STAMBP STIM1 STMN1 STRN4 STS STT3A STT3B SUMF1 SUMF2 SURF1 SURF6 TAPBP TDRD3 TEX10 TFRC TGFB1 TGFB2 TGFBI TGFBR1 TGOLN2 THADA THBS1 THSD4 TIMMDC1 TIMP1 TIMP2 TM9SF4 TMED10 TMED3 TMED4 TMED5 TMED7 TMED9 TMEM106B TMEM126A TMEM131 TMEM165 TMEM214 TMEM245 TMEM33 TMEM43 TMEM87A TMTC3 TMX1 TMX2 TMX3 TOMM22 TOR1A TOR1AIP1 TOR1AIP2 TOR1B TP53RK TRAM1 TRAP1 TRPS1 TTC13 TTC17 TTN TUBGCP2 TUBGCP3 TXNDC12 TXNDC5 UBIAD1 UGGT1 UGGT2 UIMC1 ULK3 VASP VIM VIRMA VLDLR VPS26A VRK2 VTA1 WDR6 WLS XPNPEP1 XRN2 YBX1 YME1L1 YRDC ZMPSTE24 ZNF217 ZNF280C ZNF451 ZNFX1
Column: 41422_2024_1061_MOESM8_ESM.xlsx-Rep1_cell_surface_proteome-Gene_symbol

Genes (474): ABCA2 ABCB7 ABR ACOT8 ADAM10 ADAM15 ADAM9 ADGRE5 ADM ADPGK AGRN AK4 ALDH3A2 ALPP ANKRD36B ANTXR1 AP1M1 AP2M1 APLP2 APP ARF1 ARF4 ARFGAP1 ARL6IP5 ASPH ATF6 ATP1B1 ATP1B3 ATP5F1C ATP5MG ATP6AP1 ATP6AP2 ATRN B3GLCT BCAP29 BCAP31 BMP1 BPNT2 BTN3A2 C1RL C3 C4A C4BPB C6orf89 CALR CALU CANX CCDC134 CCDC47 CCN1 CCPG1 CD4 CD46 CD47 CD55 CD59 CDH10 CELF1 CEMIP CEMIP2 CERCAM CFB CGNL1 CHPF2 CKAP4 CLCC1 CLPTM1 CLU CMSS1 CNPY2 CNPY3 COL12A1 COL15A1 COL4A2 COL5A1 COLGALT1 COPS2 CPD CPM CPNE2 CRELD1 CRELD2 CRIM1 CRTAP CSNK2B CTBP1 CTSA CTSB CTSD CTSZ DCP1A DCTPP1 DDOST DDR2 DDX23 DHX38 DLAT DNAJB11 DNAJB12 DNAJC1 DNAJC10 DNAJC25 DNAJC3 DNASE2 DPM1 DPP9 DRG1 DRG2 DYNLRB1 ECE1 ECEL1 ECI2 ECM1 EDEM3 EFEMP1 EGFL7 EIF2AK3 EIF2B2 EIF2S3 EIF3I EIF3M EMC1 EMC3 EMC6 EMC7 EOGT ERAP1 ERGIC1 ERGIC3 ERLEC1 ERLIN1 ERLIN2 ERO1A ERP29 ERP44 ETF1 EXT2 EXTL3 FAM20B FAM234A FAM3C FAT1 FBLN1 FBN1 FDFT1 FKBP10 FKBP9 FOLR1 FSTL3 GALNT2 GALNT6 GALNT7 GANAB GAPDH GBA1 GGCX GGH GLB1 GLG1 GMPPB GNB1L GNPTAB GNS GOLGA4 GOLIM4 GOLM1 GOLM2 GPX8 GRAMD1B GRN GXYLT1 GYS1 H2AZ2 H2BC14 HACD3 HADHB HAX1 HERPUD1 HEXA HEXB HINT2 HLA-C HS2ST1 HSP90B1 HSPA5 HYOU1 ICAM5 IGF2BP1 IGF2R IGSF8 IKBIP IL1RAP ITGA1 ITGA2 ITGA3 ITGA5 ITGAV ITGB1 ITGB8 JAGN1 KDM5C KIAA0319L L1CAM LAMA3 LAMB1 LAMB2 LAMB3 LAMC1 LGALS3BP LGMN LIFR LMAN1 LMAN2 LMF2 LNPEP LOXL2 LPL LRP1 LRPAP1 LRRC8A LRRC8D LTBP3 LY6K MAGT1 MAN2A1 MANBA MANF MAP2K4 MCM4 MED16 MED24 MELTF MESD MGST1 MIA2 MIA3 MICA MICOS13 MINPP1 MLEC MMP12 MOGS MRPL14 MRPL35 MRPL45 MRPS17 MRPS25 MRPS35 MSLN MST1R MTHFD2 MYDGF N4BP1 NACA NCDN NCEH1 NDC1 NDC80 NDRG3 NDUFB9 NDUFS3 NDUFV2 NEMP1 NENF NGLY1 NOMO1 NOMO2 NOP53 NOTCH2 NPC1 NPTX1 NSDHL NTN4 NUCB1 NUCB2 NUP210 NUSAP1 NXF1 OLR1 OS9 OSMR OXA1L P3H1 P3H2 P4HA1 P4HA2 P4HB PAM PARVA PATL1 PBXIP1 PCCB PCYOX1 PDCD6 PDHB PDIA3 PDIA4 PDIA5 PDIA6 PEX5 PHB1 PHB2 PHF2 PIGG PIGT PLBD2 PLOD1 PLOD2 PLOD3 PLXNB2 PMVK PNKP PNN POFUT1 POFUT2 POGLUT1 POGLUT2 POGLUT3 POMGNT2 PON2 PPIB PPP1R10 PPP2R5A PPP6R1 PPT1 PRCP PRDX4 PRIM1 PRKCH PRKCSH PROS1 PRRG1 PRSS21 PRTFDC1 PRUNE1 PSAP PSMD12 PSMD14 PSMG2 PTGS2 PTPRF PVR PXDN QPCTL QSOX2 RAB1B RABL3 RACK1 RAD21 RALY RAN RBM39 RCN1 RCN2 RCN3 RECQL RFC2 RFK RHEB RIPK2 RNF114 RPF1 RPL13A RPL23A RPL24 RPL26 RPL35A RPL5 RPN1 RPN2 RPS2 RPS24 RPS3A RPUSD4 RRAGA RTN4 RTN4RL2 RUSF1 SAMD9 SCAF4 SCARB1 SCD SDF2 SDF2L1 SDF4 SEC62 SEC63 SELENOF SEPHS1 SERPINB5 SERPINH1 SIL1 SLC25A12 SLC25A13 SLC25A22 SLC39A14 SLC39A7 SLPI SMC3 SMOC1 SNX2 SPCS3 SRFBP1 SRGAP1 SRPRB SSR1 SSR3 SSR4 STAMBP STMN1 STRN4 STT3A STT3B SUMF1 SUMF2 SUN1 SURF1 TAPBP TDRD3 TFPI TFRC TGFB1 TGFB2 TGFBR1 TGOLN2 THADA TIMMDC1 TIMP1 TIMP2 TM9SF4 TMED10 TMED3 TMED4 TMED5 TMED7 TMED9 TMEM126A TMEM131 TMEM165 TMEM245 TMEM43 TMEM87A TMX1 TMX2 TMX3 TOR1AIP1 TOR1AIP2 TOR1B TP53RK TRAM1 TRPS1 TSFM TTC13 TTC17 TUBGCP3 TXNDC12 TXNDC5 TXNRD1 UBE2N UBIAD1 UGGT1 UGGT2 UQCRC2 USP39 VDAC3 VIM VIRMA VLDLR VPS26A WLS YIPF4 YME1L1 YRDC ZMPSTE24
Column: 41422_2024_1061_MOESM8_ESM.xlsx-Rep2_cell_surface_proteome-Gene_symbol

Genes (421): ABCA2 ABCB7 ABR ACOT8 ADAM10 ADAM9 ADGRE5 ADM ADPGK AGRN AK4 ALDH3A2 ALPP ANKRD36B ANTXR1 AP2M1 APLP2 APP ARF1 ARF4 ARFGAP1 ARL6IP5 ASPH ATF6 ATP1B1 ATP1B3 ATP5F1C ATP5MG ATP6AP1 ATP6AP2 ATRN B3GLCT BCAP29 BCAP31 BMP1 BPNT2 BTN3A2 C1RL C3 C4A C4BPB C6orf89 CALR CALU CANX CCDC134 CCDC47 CCN1 CCPG1 CD4 CD47 CD55 CD59 CELF1 CEMIP CERCAM CFB CGNL1 CHPF2 CKAP4 CLCC1 CLPTM1 CLU CMSS1 CNPY2 COL12A1 COL15A1 COL4A2 COL5A1 COLGALT1 CPD CPNE2 CRELD1 CRELD2 CRIM1 CRTAP CSNK2B CTBP1 CTSA CTSB CTSD CTSZ DCP1A DCTPP1 DDOST DDR2 DLAT DNAJB11 DNAJB12 DNAJC1 DNAJC10 DNAJC25 DNAJC3 DNASE2 DPM1 DPP9 DRG1 DYNLRB1 ECEL1 ECM1 EDEM3 EFEMP1 EGFL7 EIF2AK3 EIF2S3 EIF3I EMC1 EMC3 EMC6 EMC7 EOGT ERAP1 ERGIC1 ERGIC3 ERLEC1 ERLIN1 ERLIN2 ERO1A ERP29 ERP44 ETF1 EXT2 EXTL3 FAM20B FAM234A FAM3C FBLN1 FBN1 FDFT1 FKBP10 FKBP9 FOLR1 FSTL3 GALNT2 GALNT6 GALNT7 GANAB GAPDH GBA1 GGCX GGH GLB1 GLG1 GMPPB GNB1L GNS GOLGA4 GOLM1 GOLM2 GPX8 GRAMD1B GRN GXYLT1 GYS1 H2AZ2 H2BC14 HACD3 HAX1 HERPUD1 HEXA HEXB HLA-C HS2ST1 HSP90B1 HSPA5 HYOU1 ICAM5 IGF2BP1 IGF2R IGSF8 IKBIP IL1RAP ITGA1 ITGA2 ITGA3 ITGA5 ITGAV ITGB1 ITGB8 JAGN1 KDM5C KIAA0319L LAMA3 LAMB1 LAMB2 LAMB3 LAMC1 LGALS3BP LGMN LIFR LMAN1 LMAN2 LMF2 LNPEP LOXL2 LPL LRP1 LRPAP1 LRRC8A LRRC8D LTBP3 LY6K MAGT1 MAN2A1 MANBA MANF MAP2K4 MCM4 MED16 MED24 MELTF MESD MGST1 MIA2 MIA3 MICOS13 MINPP1 MLEC MMP12 MOGS MRPL14 MRPS25 MSLN MST1R MTHFD2 MYDGF N4BP1 NACA NCDN NCEH1 NDC1 NDC80 NDRG3 NDUFB9 NDUFS3 NDUFV2 NENF NGLY1 NOMO1 NOMO2 NOP53 NOTCH2 NPC1 NPTX1 NSDHL NTN4 NUCB1 NUCB2 NUP210 NUSAP1 NXF1 OS9 OSMR OXA1L P3H1 P3H2 P4HA1 P4HA2 P4HB PAM PARVA PATL1 PBXIP1 PCCB PCYOX1 PDCD6 PDHB PDIA3 PDIA4 PDIA5 PDIA6 PEX5 PHB1 PHB2 PHF2 PIGG PIGT PLBD2 PLOD1 PLOD2 PLOD3 PMVK PNN POFUT1 POFUT2 POGLUT1 POGLUT2 POGLUT3 POMGNT2 PON2 PPIB PPP1R10 PPP2R5A PPP6R1 PPT1 PRCP PRDX4 PRIM1 PRKCSH PROS1 PRRG1 PRSS21 PRTFDC1 PRUNE1 PSAP PSMD12 PSMD14 PTGS2 PVR PXDN QPCTL QSOX2 RAB1B RABL3 RAD21 RALY RBM39 RCN1 RCN2 RCN3 RFC2 RHEB RIPK2 RNF114 RPF1 RPL13A RPL23A RPL24 RPL26 RPL35A RPN1 RPN2 RPS2 RPS24 RPUSD4 RTN4 RTN4RL2 RUSF1 SAMD9 SCAF4 SCARB1 SCD SDF2 SDF2L1 SDF4 SEC63 SELENOF SEPHS1 SERPINH1 SIL1 SLC25A12 SLC25A13 SLC25A22 SLC39A14 SLC39A7 SLPI SMC3 SMOC1 SNX2 SPCS3 SRFBP1 SRGAP1 SRPRB SSR1 STAMBP STMN1 STRN4 STT3A STT3B SUMF1 SUMF2 SURF1 TAPBP TDRD3 TFRC TGFB1 TGFB2 TGFBR1 TGOLN2 THADA TIMMDC1 TIMP1 TIMP2 TM9SF4 TMED10 TMED3 TMED4 TMED5 TMED7 TMED9 TMEM126A TMEM131 TMEM165 TMEM245 TMEM43 TMEM87A TMX1 TMX2 TMX3 TOR1AIP1 TOR1AIP2 TOR1B TP53RK TRAM1 TRPS1 TTC13 TTC17 TUBGCP3 TXNDC12 TXNDC5 UBIAD1 UGGT1 UGGT2 VIM VIRMA VLDLR VPS26A WLS YME1L1 YRDC ZMPSTE24
Column: 41422_2024_1061_MOESM8_ESM.xlsx-Final_cell_surface_proteome-Gene_symbol

Genes (831): ABCA2 ABCB7 ABCD3 ABT1 ACAD9 ACOT9 ACSF3 ADGRL1 ADNP ADO ADPRS ADRM1 AGRN AIMP1 AK3 AK4 ALAS1 ALDH18A1 ALDH3A2 ALG2 ALG5 ALPP ANKFY1 ANKRD36B ANKRD52 AP1M1 AP2M1 APMAP APOOL APP AQR ARCN1 ARF4 ARF5 ARFGAP1 ARHGAP1 ARHGAP4 ARHGEF12 ARID1B ARL6IP5 ARMC1 ASPH ASS1 ATAD3A ATAD3B ATF6 ATG3 ATOX1 ATP13A1 ATP1B3 ATP5F1A ATP5F1B ATP5F1C ATP5MF ATP5MG ATP5PB ATP6AP2 ATP6V0D1 ATP6V1C1 ATPAF2 ATXN1L AURKAIP1 AVL9 B3GLCT BCAP29 BCKDHA BCKDK BPTF BROX BTAF1 C11orf98 C1QTNF6 C1RL C1S C3 C4A C4BPB C6orf89 CALML5 CALR CALU CANX CAPZA1 CCDC134 CCDC47 CCN1 CCN5 CCPG1 CCT3 CD47 CDC42BPA CDK1 CDK11B CDK2 CDK9 CEMIP CERCAM CFB CGNL1 CHID1 CHORDC1 CHPF2 CKAP4 CLCC1 CLEC16A CLIC4 CLPB CLPP CLPTM1 CLPTM1L CLU CMSS1 CNOT10 CNPY2 CNPY3 COG4 COL12A1 COL15A1 COL4A2 COL5A1 COLGALT1 COPG1 COPS2 COPZ1 COX15 COX5A CPNE2 CPSF7 CRELD1 CRELD2 CRNKL1 CRTAP CSNK1E CSNK2A2 CTAG1A CTBP1 CTSA CTSB CTSD CUL4A CUL5 CYP1A1 CYP1B1 DAGLB DBT DCP1A DCTN1 DDOST DDX18 DDX21 DDX23 DDX27 DDX52 DDX55 DHCR24 DHCR7 DHRS1 DHX36 DLAT DLD DLST DNAH8 DNAJA3 DNAJB11 DNAJB12 DNAJC10 DNAJC11 DNAJC25 DNAJC3 DNAJC9 DNASE2 DNM2 DNPH1 DPCD DPM1 DPP9 DRG1 DTYMK DUSP3 DUT DYNC1LI2 DYNLRB1 EARS2 ECEL1 ECHS1 ECI1 ECM1 EDEM3 EFEMP1 EGFL7 EHD1 EHD4 EHMT1 EIF2AK2 EIF2B1 EIF2S3 EIF3D EIF3F EIF3M ELOC EMC1 EMC3 EMC7 EML3 EOGT ERAP1 ERCC2 ERCC3 ERLEC1 ERLIN1 ERLIN2 ERO1A ERP29 ERP44 ETF1 EVI5 EXOC3 EXT2 FAF2 FAM20B FAR1 FARSA FASTKD5 FBL FBLN1 FBN1 FBXL18 FDFT1 FIP1L1 FKBP10 FKBP2 FKBP9 FLOT1 FLOT2 FOLR1 FOXC2 FOXK2 FSTL3 FTSJ3 GALNT6 GALNT7 GANAB GARNL3 GATAD2B GBA1 GEMIN4 GET3 GGCX GLA GLG1 GLT8D1 GNB1L GNPTAB GNS GOLGA4 GOLGA5 GOLM1 GOLM2 GPAA1 GPATCH4 GPR107 GPX8 GRAMD1B GRAMD2B GRN GSE1 GSTK1 GTF2F1 GTF2H1 GTF3C3 GTPBP4 GXYLT1 GYS1 H1-4 H1-5 H2BC14 H2BC21 H4C1 HACD3 HADHB HAX1 HEATR5A HERPUD1 HEXB HEXIM1 HM13 HNRNPH2 HNRNPH3 HPS6 HSDL1 HSP90B1 HSPA13 HSPA14 HSPA5 HSPB1 HSPG2 HTT HUS1 HYOU1 IBA57 IDH3B IGF2BP1 IGF2R IGSF8 IKBIP IMMT IMP3 IMP4 INTS1 INTS10 INTS12 INTS2 INTS4 IPO11 IRGQ ISCA1 ITPRIP JAGN1 JUN KDM1A KDM5C KIAA0319L KIAA2013 KIF3B KPNA4 KPNA6 KRT18 L3MBTL2 LAMA5 LAMB1 LAMB2 LAMB3 LAMC1 LCLAT1 LEMD3 LETMD1 LGALS3BP LMAN1 LMAN2 LMBRD2 LMF2 LOXL2 LPCAT3 LPL LRP1 LRP10 LRP8 LRPAP1 LRRC40 LRRC57 LY6K MAD1L1 MAGT1 MAN2A1 MANBA MANF MAP2K2 MAP2K4 MAP2K7 MAPK3 MBD2 MBOAT7 MCCC2 MCM4 MCM5 MCM7 MCU MED16 MED24 MEF2D MELTF MESD METTL26 MGA MGST1 MIA3 MICOS13 MINAR1 MINPP1 MLEC MMP12 MMP15 MMS19 MOGS MRM2 MRPL13 MRPL14 MRPL16 MRPL21 MRPL35 MRPL4 MRPL43 MRPL45 MRPL47 MRPS15 MRPS17 MRPS18A MRPS25 MRPS34 MRPS5 MSLN MSTO1 MT-CO2 MTA1 MTA2 MTA3 MTARC1 MTIF2 MTRR MVP MYBL2 MYCBP2 MYDGF MYO1C N4BP1 NAA35 NAPA NARS2 NAT10 NCEH1 NCLN NCSTN NDC1 NDC80 NDRG3 NDUFA10 NDUFA13 NDUFA2 NDUFA9 NDUFAF4 NDUFB4 NDUFB9 NDUFS1 NDUFS3 NDUFS7 NEDD4 NELFB NEMP1 NENF NFS1 NGDN NGLY1 NOMO1 NOMO2 NONO NOP53 NPTX1 NSA2 NSDHL NSF NTN4 NUCB2 NUDT2 NUP210 NUP35 NUP93 NUSAP1 NXF1 OASL OLR1 ORC1 ORC2 ORC3 OS9 OSBPL11 OSBPL3 OXA1L OXSR1 P3H1 P3H2 P4HA1 P4HA2 P4HB P4HTM PAF1 PALM PAPOLA PARP2 PARP4 PARVA PBRM1 PBXIP1 PCCB PCSK9 PCYOX1 PDCD6 PDHA1 PDHB PDHX PDIA3 PDIA4 PDIA5 PDIA6 PDP1 PELO PES1 PEX5 PGAM5 PHB1 PHB2 PHF2 PHF23 PHKB PHLDA2 PIGG PIGS PIGT PIGU PISD PITRM1 PKM PLBD2 PLCD3 PLOD1 PLOD2 PLOD3 PMVK PNN PNO1 POFUT1 POFUT2 POGLUT2 POGLUT3 POMGNT2 PON2 PPIB PPM1F PPP2R5A PPT1 PRCP PRDX4 PRIM1 PRKCI PRKCSH PROS1 PRPF31 PRPF4 PRRG1 PRSS21 PSAP PSMA7 PSMC3 PSMC4 PSMC5 PSMD12 PSMD14 PSMD3 PSMD6 PSMG3 PTBP1 PTBP3 PTCD1 PTCD3 PTGS2 PTPMT1 PTRH2 PXDN QNG1 QPCTL QSOX2 RAB1B RAB32 RAB9A RABL3 RAD21 RAE1 RALY RAN RANBP10 RAVER2 RBM14 RBM15 RCN1 RCN2 RDH13 RFC4 RFC5 RHEB RMC1 RNASEH2C RNF114 RPAP1 RPF1 RPL11 RPL13 RPL13A RPL14 RPL18 RPL19 RPL21 RPL22 RPL22L1 RPL23 RPL23A RPL24 RPL26 RPL27A RPL28 RPL3 RPL32 RPL35 RPL35A RPL36A RPL5 RPL6 RPL7 RPL7A RPL9 RPN1 RPN2 RPS11 RPS13 RPS14 RPS15A RPS2 RPS20 RPS24 RPS26 RPS3 RPS3A RPS4X RPS6 RPS7 RPS8 RPS9 RPUSD3 RPUSD4 RRAGA RRBP1 RRP7A RSBN1 RSL1D1 RTCB RTN4RL2 RUNX1 RUSF1 SACK1D SACK1H SAMD9 SBDS SCAF4 SCAMP3 SCD SCP2 SDCBP SDF2 SDF2L1 SDF4 SDHB SDR16C5 SEC11A SEC61A1 SEC61B SEC63 SELENOF SELENOS SERPINH1 SERPINI1 SETD1A SETDB2 SF3B6 SFXN1 SFXN3 SFXN4 SGPL1 SH2D4A SH3GLB2 SHC1 SIL1 SKIC8 SLC16A1 SLC25A10 SLC25A11 SLC25A13 SLC25A19 SLC25A24 SLC25A3 SLC25A4 SLC25A5 SLC27A4 SLC2A1 SLC35B2 SLC38A10 SLC39A7 SLC43A3 SLPI SMAD4 SMARCA4 SMC2 SMC3 SMPD4 SMTN SNRPD3 SNX2 SOAT1 SOD1 SP100 SPG7 SREK1 SRGAP1 SRPRB SRSF4 SSR1 SSR3 SSR4 STAM STAMBP STIM1 STOML2 STRN4 STS STT3A STT3B SUCLA2 SUMF1 SUMF2 SUN1 SUPV3L1 SURF1 SURF6 TAPBP TARDBP TBC1D10B TBL3 TEX10 TFB1M TFB2M TFIP11 TGFB1 TGFB2 TGFBR1 TGOLN2 THADA THBS1 THEM6 TIMM13 TIMM44 TIMMDC1 TIMP1 TIMP2 TLK2 TMED10 TMED3 TMED4 TMED7 TMED9 TMEM126A TMEM131 TMEM131L TMEM165 TMEM214 TMEM245 TMEM33 TMEM43 TMEM87A TMTC3 TMX1 TMX2 TMX3 TNFAIP2 TNPO3 TOMM22 TOP1 TOR1A TOR1AIP1 TOR1AIP2 TOR1B TP53RK TRA2A TRAM1 TRAP1 TRIO TRIP12 TRMU TRNT1 TRPS1 TSFM TTC13 TTC17 TTN TUBB3 TUBB4B TUBB6 TUBG1 TUBGCP2 TUBGCP3 TUFM TWF1 TXNDC11 TXNDC12 TXNDC5 UBAC2 UBIAD1 UBLCP1 UCKL1 UGGT1 UGGT2 UIMC1 ULK3 UQCRC2 UQCRQ URB2 USP39 UTP11 UTP25 VIM VPS16 VPS52 VRK1 VWA8 WASHC4 WDR37 WDR4 WDR5 WLS XAB2 XPO7 XRCC5 XXYLT1 YARS2 YIPF4 YME1L1 YTHDC1 ZC3HAV1L ZNF217 ZNF326 ZNF346 ZNF622 ZNF740 ZNFX1 ZNHIT6
Column: 41422_2024_1061_MOESM9_ESM.xlsx-Rep1_ER_proteome-Gene_symbol

Genes (555): ABCA2 ABCB7 ABCE1 ABR ACOT13 ACOT8 ACSF3 ACTR2 ADAM9 ADGRE5 ADPGK AFG3L2 AIMP1 AK3 AK4 ALDH16A1 ALDH3A2 ALDH7A1 ALG5 ALPP ANKRD36B ANTXR1 AP2M1 APOOL APPL1 AQR ARF1 ARFGAP1 ARHGAP1 ARHGAP5 ARID1A ARL6IP5 ASS1 ATAD1 ATF6 ATP1B1 ATP1B3 ATP5F1A ATP5F1B ATP5F1C ATP5MG ATP5PB ATP5PO ATP6V1C1 AURKAIP1 AXL B3GLCT BCAP29 BCAP31 BCKDK BLM BMP1 BRD2 BZW1 C11orf98 C1RL C1orf174 C4BPB CALR CALU CAVIN1 CBX4 CBX5 CBX8 CCDC47 CCPG1 CCT7 CD55 CD59 CDC6 CDK1 CDKN2AIP CELF1 CGNL1 CHD1L CHEK2 CHID1 CHORDC1 CHPF2 CHTOP CKAP4 CLCC1 CLPTM1L CLU CMIP CMPK1 CMSS1 CNDP2 CNOT11 CNPY2 CNPY3 COL15A1 COL4A2 COQ8A COX15 CPNE2 CPSF2 CPSF4 CRELD2 CSNK1A1 CSNK2B CTBP1 CTSB CTSZ CUL4A CUL4B DBT DCP1A DCTN1 DCUN1D5 DDX41 DDX54 DIPK2A DLAT DLST DNAJA2 DNAJB11 DNAJB12 DNAJC10 DNAJC11 DNAJC25 DNAJC3 DNASE2 DPAGT1 DPCD DPM1 DPP3 DPP9 DRG2 DYNLRB1 ECEL1 ECI2 ECM1 EED EEF1A1 EEF1E1 EFEMP1 EGFL7 EHD2 EHMT1 EIF2B1 EIF2B2 EIF2S1 EIF2S3 EIF3I EIF4A1 ELMO2 EMC1 EMC3 EMC6 EMC7 EMC8 ERAP1 ERLIN2 ERO1A ERP29 ETF1 EXOSC3 EXT2 FAM234A FAM3C FAR1 FARSB FBN1 FDFT1 FEN1 FERMT1 FIP1L1 FKBP10 FKBP9 FLOT1 FOLR1 FOXC2 GALNT2 GALNT6 GALNT7 GAPDH GARNL3 GATAD2B GGH GLG1 GLO1 GLS GLYR1 GMPPB GNB1L GNS GOLGA4 GPATCH4 GPD1L GPRC5A GSTK1 GTF2I GTPBP10 H1-2 H1-4 H1-5 H2AZ2 H2BC21 HACD3 HARS2 HAX1 HEATR5A HERC4 HEXA HIRIP3 HLA-C HM13 HNRNPA0 HNRNPC HPS6 HS2ST1 HSP90B1 HSPA1B HSPA5 HTT IBA57 ICAM1 ICAM5 IGF2BP1 IGF2BP2 IGF2R IGSF8 IKBIP IL6ST ILF2 IMMT IMPA2 ITGA1 ITGA2 ITGA3 ITGA5 ITGAV ITGB1 ITGB8 ITPRIP KDM4B KIF23 KRT18 LACTB LAMA3 LDLR LEO1 LGMN LIFR LIMS1 LMNA LNPEP LONP1 LOXL2 LRPPRC LSM12 LTBP3 MAN2A1 MANF MAP2K1 MAPKAPK3 MBD2 MCCC2 MCM4 MCM7 MECP2 MED24 MELTF MESD MFN1 MGST1 MIA3 MICA MICOS13 MINPP1 MLEC MMP12 MRPL14 MRPL24 MRPL28 MRPL35 MRPL37 MRPL43 MRPL58 MRPS22 MRPS35 MST1R MTHFD2 MTMR2 MTPAP MVP MYBL2 MYDGF N4BP1 NAMPT NCDN NCSTN NDC1 NDRG3 NDUFB11 NDUFS2 NDUFV2 NENF NFS1 NGDN NGLY1 NOC4L NOL10 NOMO1 NOMO2 NOP53 NOP9 NSA2 NSDHL NTN4 OGDH ORC1 OSBPL8 OSMR OXA1L P3H1 P3H2 P4HB PAICS PAPOLA PARVA PATL1 PCCB PCNA PCNP PCYOX1 PDCD6 PDIA4 PDK3 PFDN1 PFDN2 PFKM PFKP PGAM5 PHB1 PHB2 PHF2 PHLDA2 PIGT PKM PLIN2 PLOD2 POFUT2 POGLUT2 PPIB PPP1R10 PPP4R3A PPP6R1 PRCP PRDX4 PRKCH PRKCSH PRMT5 PRPS1 PRTFDC1 PRUNE1 PSMC1 PSMC3 PSMC5 PSMC6 PSMD12 PSMD13 PSMD14 PSMD2 PSMD3 PSMD6 PSMG2 PTGS2 PURA PURB PXDN PYGL QPCTL QSOX2 RAB1B RAB27A RAB5A RABL3 RACGAP1 RAD54B RAE1 RAN RBM17 RBM28 RECQL RFC2 RFC5 RHEB RHOG RIGI RING1 RMND1 RPF1 RPL10A RPL12 RPL14 RPL22 RPL22L1 RPL23A RPL24 RPL26 RPL31 RPL35 RPL35A RPL37A RPL5 RPL7A RPL9 RPLP0 RPLP1 RPN1 RPN2 RPP25 RPP38 RPS12 RPS2 RPS20 RPS24 RPS27 RPS3A RPS7 RPUSD4 RSBN1 RSBN1L RTCB RTN4 SAMD9 SBNO1 SCAF4 SCD SDF2 SDF2L1 SDF4 SEC61B SEC63 SELENOF SENP1 SEPHS1 SEPTIN2 SF3A3 SF3B3 SF3B6 SFXN3 SIL1 SLC16A1 SLC25A11 SLC25A12 SLC25A4 SLC30A9 SLC38A2 SLC39A10 SLC39A6 SLC39A7 SLC43A3 SMARCA2 SMARCAL1 SMC3 SMC5 SMOC1 SNRPN SNU13 SNX2 SPAG5 SPCS3 SPTLC1 SREK1 SRFBP1 SRGAP1 SRP14 SRP68 SRPRB SRSF4 SSBP1 SSR1 SSR3 STAMBP STRN4 STT3A STT3B STUB1 SUCLG1 SUCLG2 SULT1A4 SUMF1 SURF1 SURF6 TAB3 TAP1 TAPBP TGFB2 TGFBR1 TGM3 THADA THOC1 TIMM23 TIMM29 TIMMDC1 TIMP2 TIPRL TMCO1 TMED3 TMED4 TMED7 TMEM126A TMEM131 TMEM165 TMEM209 TMEM214 TMEM245 TMEM45A TMEM87A TMTC3 TOE1 TOMM40 TOR1AIP1 TOR1AIP2 TP53RK TRAM1 TRMT1 TSFM TTC13 TUBA4A TUBB4B TUBG1 TUBGCP2 UBE2I UBE2N UBIAD1 UBTF UGGT1 ULK3 UPP1 UQCRC2 UQCRH VDAC1 VDAC2 VDAC3 VIM VIRMA VLDLR VRK2 WARS2 WDR4 WDR5 WLS XRCC5 XRN2 YARS1 YBX1 YRDC YY1 ZNF280C ZNF622 ZNF740
Column: 41422_2024_1061_MOESM9_ESM.xlsx-Rep2_ER_proteome-Gene_symbol

Genes (293): ABCA2 ABCB7 ACSF3 AIMP1 AK3 AK4 ALDH3A2 ALG5 ALPP ANKRD36B AP2M1 APOOL AQR ARFGAP1 ARHGAP1 ARL6IP5 ASS1 ATF6 ATP1B3 ATP5F1A ATP5F1B ATP5F1C ATP5MG ATP5PB ATP6V1C1 AURKAIP1 B3GLCT BCAP29 BCKDK C11orf98 C1RL C4BPB CALR CALU CCDC47 CCPG1 CDK1 CGNL1 CHID1 CHORDC1 CHPF2 CKAP4 CLCC1 CLPTM1L CLU CMSS1 CNPY2 CNPY3 COL15A1 COL4A2 COX15 CPNE2 CRELD2 CTBP1 CTSB CUL4A DBT DCP1A DCTN1 DLAT DLST DNAJB11 DNAJB12 DNAJC10 DNAJC11 DNAJC25 DNAJC3 DNASE2 DPCD DPM1 DPP9 DYNLRB1 ECEL1 ECM1 EFEMP1 EGFL7 EHMT1 EIF2B1 EIF2S3 EMC1 EMC3 EMC7 ERAP1 ERLIN2 ERO1A ERP29 ETF1 EXT2 FAR1 FBN1 FDFT1 FIP1L1 FKBP10 FKBP9 FLOT1 FOLR1 FOXC2 GALNT6 GALNT7 GARNL3 GATAD2B GLG1 GNB1L GNS GOLGA4 GPATCH4 GSTK1 H1-4 H1-5 H2BC21 HACD3 HAX1 HEATR5A HM13 HPS6 HSP90B1 HSPA5 HTT IBA57 IGF2BP1 IGF2R IGSF8 IKBIP IMMT ITPRIP KRT18 LOXL2 MAN2A1 MANF MBD2 MCCC2 MCM4 MCM7 MED24 MELTF MESD MGST1 MIA3 MICOS13 MINPP1 MLEC MMP12 MRPL14 MRPL35 MRPL43 MVP MYBL2 MYDGF N4BP1 NCSTN NDC1 NDRG3 NENF NFS1 NGDN NGLY1 NOMO1 NOMO2 NOP53 NSA2 NSDHL NTN4 ORC1 OXA1L P3H1 P3H2 P4HB PAPOLA PARVA PCCB PCYOX1 PDCD6 PDIA4 PGAM5 PHB1 PHB2 PHF2 PHLDA2 PIGT PKM PLOD2 POFUT2 POGLUT2 PPIB PRCP PRDX4 PRKCSH PSMC3 PSMC5 PSMD12 PSMD14 PSMD3 PSMD6 PTGS2 PXDN QPCTL QSOX2 RAB1B RABL3 RAE1 RAN RFC5 RHEB RPF1 RPL14 RPL22 RPL22L1 RPL23A RPL24 RPL26 RPL35 RPL35A RPL5 RPL7A RPL9 RPN1 RPN2 RPS2 RPS20 RPS24 RPS3A RPS7 RPUSD4 RSBN1 RTCB SAMD9 SCAF4 SCD SDF2 SDF2L1 SDF4 SEC61B SEC63 SELENOF SF3B6 SFXN3 SIL1 SLC16A1 SLC25A11 SLC25A4 SLC39A7 SLC43A3 SMC3 SNX2 SREK1 SRGAP1 SRPRB SRSF4 SSR1 SSR3 STAMBP STRN4 STT3A STT3B SUMF1 SURF1 SURF6 TAPBP TGFB2 TGFBR1 THADA TIMMDC1 TIMP2 TMED3 TMED4 TMED7 TMEM126A TMEM131 TMEM165 TMEM214 TMEM245 TMEM87A TMTC3 TOR1AIP1 TOR1AIP2 TP53RK TRAM1 TSFM TTC13 TUBB4B TUBG1 TUBGCP2 UBIAD1 UGGT1 ULK3 UQCRC2 VIM WDR4 WDR5 WLS XRCC5 ZNF622 ZNF740
Column: 41422_2024_1061_MOESM9_ESM.xlsx-Final_ER_proteome-Gene_symbol

Paper: PMC11770099 (part 3 of 3)
